Paper: PMC4433233
Gene lists read by software from the paper's tables and supplementary files (Rummagene). Names were converted to human gene symbols, whatever the organism studied; row order is not kept.

Column: pone.0126837.s003.xlsx-Sayfa1-UserID; pone.0126837.s003.xlsx-Sayfa1-Gene_Symbol
Caption: Venny analysis and the results showed that they shared 116 common genes (Fig 4A, **S2 Table**)  Common genes between the validated targets of let-7 family members and grade-predictive meta-mRNAs.(XLSX)  Click here for additional data file
Genes (116): PPP3R1 RORA SOCS1 TPM1 PISD TRIM32 PTPA SFI1 RPIA IGF1R RPE RAB27B PDLIM5 POLR2A TLR4 WFS1 POLA2 SLC7A5 XRN1 ZNF512B POLR2C NCAPG SLC27A4 RHOB RBL2 POGLUT3 HACD2 PRDM1 VEGFA TGFB3 PGRMC1 PTBP1 SCAMP1 RASSF1 LAMP3 USP1 SLC25A32 TRIM41 PSMA7 CNOT9 PSAT1 RARS1 RHEB RAB5C NUCB1 PKN2 PDXP SH3BGRL3 NRIP1 RNMT IRAK2 SAC3D1 HACD3 MMP14 SFXN1 TGFB1 IQGAP3 ME1 TNFRSF10A MCM2 SOAT1 SEC24A TRIP13 SLC25A22 PBK SYPL1 TCF19 SKP1 SOX2 TWIST1 TMEM59 TMED7 SPCS3 TNRC6C GSTM4 RDH10 SQSTM1 SH3BP4 STMN1 NHERF2 LMNB2 HMOX1 PRIM1 NUMA1 TAF9B RCOR1 ZEB2 TTC9C POLE3 SRPRB SLC4A7 PRAF2 SRM PDGFD PRPF40A VAMP3 SLC38A1 RHOG NT5E TYMS PTBP2 TXNRD1 RUNX1 SLC16A3 TRMT1 SAMSN1 TMEM41B SLC25A13 TP63 SRPRA SNAP23 SCAP SELL PSD4 SLC1A4 STAT3

Column: pone.0126837.s003.xlsx-Sayfa1-Ensembl
Genes (115): RHEB RCOR1 SRPRA TWIST1 SOAT1 SNAP23 HACD3 SEC24A PPP3R1 TRMT1 SYPL1 SFXN1 CNOT9 ZEB2 LMNB2 LAMP3 SLC1A4 TAF9B TRIP13 PRPF40A SRM SOX2 PRDM1 SLC27A4 SLC4A7 RBL2 TNRC6C PDXP PSAT1 SLC7A5 RHOB SH3BGRL3 NUCB1 RPE TRIM41 TCF19 WFS1 PTPA POLA2 ZNF512B RORA VEGFA SKP1 IGF1R PSMA7 SAMSN1 PRIM1 SLC16A3 POLE3 SCAP PRAF2 PTBP2 SLC38A1 SLC25A32 NCAPG POLR2C NUMA1 POGLUT3 RARS1 TMEM59 VAMP3 SELL MCM2 RAB5C TMED7 NHERF2 PGRMC1 TP63 XRN1 IRAK2 PDLIM5 STMN1 TTC9C POLR2A SLC25A13 RUNX1 SAC3D1 MMP14 PDGFD SRPRB TYMS TLR4 TGFB3 RASSF1 PSD4 TPM1 RHOG PKN2 RAB27B TNFRSF10A TXNRD1 HACD2 HMOX1 USP1 SLC25A22 NRIP1 IQGAP3 SPCS3 NT5E RNMT PBK SFI1 SOCS1 ME1 SQSTM1 RPIA RDH10 PISD PTBP1 TRIM32 TGFB1 STAT3 GSTM4 SH3BP4 TMEM41B
